Paper: PMC10809194
Source: Rummagene, which extracts columns of genes from supplementary tables. Genes are given as human symbols even where the study used another organism, and not in the table's order.

Column: CNR2-7-e1913.nxml-TABLE_2-Gene
Genes (31): ABCB4, ANPEP, APOE, APOH, APOL3, CASP8, CD276, CHEK2, CRIM1, EFHD1, EFNA1, EPHA2, ERLIN1, GPAM, HSD17B13, IL1RN, KLF10, MAPKAPK5, MTARC1, NFATC4, PANX1, PCCB, PNPLA3, PPARG, SHROOM3, TM6SF2, TNFSF10, TOR1B, TRIB1, TRIM5, TSBP1
